Gene lists read by software from the paper's tables and supplementary files (Rummagene). Names were converted to human gene symbols, whatever the organism studied; row order is not kept.

Genes (7): CD7, CD8A, CD5, NCAM1, GZMB, CD4, CD2
Column: SRT-30-e13899.nxml-TABLE_2-No

Paper: PMC11305869
